Paper: PMC4053461
Gene lists read by software from the paper's tables and supplementary files (Rummagene). Names were converted to human gene symbols, whatever the organism studied; row order is not kept.

Column: epi-9-428.nxml--Test_series
Caption: bone marrow, follicular hyperplasia (FH), tonsils, CD19+-B cells and peripheral blood mononuclear cells (PBMCs) (**Table 1**)  Table 1. Methylation frequencies assessed by qMSP in the test and validation seriesCNRIP1FBN1INAMALSNCASPG20Biomarker panelValidation series
Genes (6): CNRIP1, FBN1, INA, MAL, SNCA, SPART
